Paper: PMC4970903
Gene lists read by software from the paper's tables and supplementary files (Rummagene). Names were converted to human gene symbols, whatever the organism studied; row order is not kept.

Column: v1.xml-Table_1-Gene
Genes (10): SRPX, PLSCR4, AFMID, GCN1, SEC22C, HELZ2, TPX2, CENPL, WDR46, PRDX3

Column: v1.xml-Table_2-Pre-PBMC
Genes (5): SEC22C, HELZ2, AFMID, SRPX, CENPL
